Paper: PMC7756309 (part 1 of 2)
Gene lists read by software from the paper's tables and supplementary files (Rummagene). Names were converted to human gene symbols, whatever the organism studied; row order is not kept.

Column: ACER-44-2468-s014.xlsx-Sheet1-Unnamed_6
Caption: separate modules (M black, M red, and M green) showed significant brain‐related enrichment (Table **S6**)  Table S6. Gene set enrichment analysis of PCG utilizing WGCNA's userListEnrichment function and curated list  Click here for additional data file
Genes (18): SRGN R3HDM2 C16orf82 IRF7 SLC2A1 POU2AF1 S100A10 CYP19A1 FEV CHRNE CD163 LYN RASSF4 PECAM1 S100A6 SORL1 CA9 ADGRL4

Column: ACER-44-2468-s014.xlsx-Sheet1-Unnamed_7
Genes (25): RUSF1 CHST3 SLC2A1 PECAM1 ZBTB16 FEV IFITM3 TRIM22 ADGRL4 JUN CHD4 SRGN LIPG RBBP8 SAMD3 S100A8 CHRNA10 CCDC102B RAB20 CD163 ADM BAG3 SLCO4A1 SAA1 LYN

Column: ACER-44-2468-s014.xlsx-Sheet1-Unnamed_8
Genes (29): IRF7 PRSS23 SLC16A3 PTPRB RAB20 TAGLN PECAM1 NCALD CASP4 CD163 DENND2D ADM R3HDM2 SCGB1D2 LYN H2AC20 KLHL17 NFKBIA QPCT KIF21B LAIR2 LIMS3 RASD1 MS4A6A VWF CASP1 BAG3 SCN7A NMI

Column: ACER-44-2468-s014.xlsx-Sheet1-Unnamed_9
Genes (31): PTPRB PLCB4 VWF PECAM1 HDAC5 MS4A6A RAB20 SLC39A8 IFITM1 B2M IFITM3 SERPING1 FZD10 ADM SCN7A SPRED1 RASSF4 C1R ATP10A SRGN ISG20 RFTN1 LGR5 IL1R2 MS4A7 ARHGDIB TNFRSF1A HOMER3 TNFAIP6 BCL6 GABRE

Column: ACER-44-2468-s014.xlsx-Sheet1-Unnamed_10
Genes (31): HYAL2 CASP1 CD163 MS4A6A SCGB1D2 SAMD3 UNG CTSS C1R GADD45B NFKBIZ CTXN3 ZBTB16 TRIM22 SMG1 SRGN ANPEP IGFBP2 SP100 LYN MLKL TEAD4 S100A9 GRID2 B2M BAG3 MEPE NOSTRIN ICAM5 SERPINA3 IFITM2

Column: ACER-44-2468-s014.xlsx-Sheet1-Unnamed_11
Genes (31): ACSL5 SAMD3 SOAT1 TMEM200A SLC14A1 JUN EMP2 TBX3 ARHGDIB SP100 SLC39A8 LRRC4 NFKBIA MT1X TAFA4 IFITM3 FGL2 ADM NOSTRIN NNMT KIF21B GABRE DENND2D STAB1 SRGN CCN2 CLEC2B NECTIN3 TRIM22 ARMC6 COBLL1

Column: ACER-44-2468-s014.xlsx-Sheet1-Unnamed_12
Genes (28): SERPING1 ABR SGK1 NCALD TIMP1 SLC16A1 MT1A BAG3 TNFRSF1A CLDN5 SEMA7A HYAL2 PYGL ACSL5 IGFBP7 P2RY14 NID1 PLXNA1 PIM1 IFITM2 S100A9 TAGLN ZNF804B TLR1 IFI44L MS4A4A GRM3 ANGPTL4

Column: ACER-44-2468-s014.xlsx-Sheet1-Unnamed_13
Genes (24): PLAAT4 AFP IFITM1 GABRE ICAM2 FGL2 SERPINA3 IL6 MS4A7 S100A11 ITGB4 LZTS1 IFI44 STAB1 IGFBP7 ANXA3 CD163 MLKL TNFRSF1A C1R IFITM3 HDAC5 PAIP2B SEMA7A

Column: ACER-44-2468-s014.xlsx-Sheet1-Unnamed_14
Genes (25): SLC2A5 MVP TPM2 SLC14A1 TLR1 GRINA MPDZ ADM CLEC4G ARHGDIB SERPINA3 SOCS3 C21orf91 EBF1 IFITM2 MS4A6A MPRIP SLC16A3 GBP2 HLA-C C1S TLR3 ITGA1 CD163 PARP9

Column: ACER-44-2468-s014.xlsx-Sheet1-Unnamed_15
Genes (23): ANXA3 CASP5 TIMP1 FCHO1 SLC16A1 ANKRD29 IFITM1 CFH SERPING1 FAM20A C1S CLDN5 PTTG1IP GADD45B HMMR SERPINA3 CNN3 NLGN4Y CTSS TAFA4 HLA-B PLSCR1 ZFP36

Column: ACER-44-2468-s014.xlsx-Sheet1-Unnamed_16
Genes (24): ABCB1 EN1 HLA-E F5 TAGLN NCAN UNG FPR1 C1QB NFKBIA S100A11 HLA-C LXN CLDN5 JUN C1S GNG11 DLGAP3 HLA-F KIF19 TM4SF1 CASP1 ZFP36 CLDND1

Column: ACER-44-2468-s014.xlsx-Sheet1-Unnamed_17
Genes (23): EBF1 ABCB1 PLAGL2 H3C14 TNS1 HLA-A VWF FZD10 C1QB IFITM2 GNG11 B2M IFI44L ZFP36 GADD45B SIPA1L3 STOM ADM STK32A S100A8 SCRG1 TLR2 HLA-B

Column: ACER-44-2468-s014.xlsx-Sheet1-Unnamed_18
Genes (21): ANP32B PSMB8 TNFRSF1A SLC2A5 PLAAT4 PRR12 BCL6 IFI16 HLA-F EMCN MATN3 HLA-E GIMAP7 NFKBIA CCNI PAIP2B B2M STOM TRIM22 AZGP1 GNG11

Column: ACER-44-2468-s014.xlsx-Sheet1-Unnamed_19
Genes (19): MS4A4A CTSZ ZBTB16 NECTIN3 SQOR C1QB ITM2A IGFBP2 FGR C1R SERPINA3 GIMAP5 PYGL HLA-A CLIC1 TLR2 IRF1 STAT3 CBX6

Column: ACER-44-2468-s014.xlsx-Sheet1-Unnamed_20
Genes (17): MS4A7 NEDD9 TAFA4 EN1 FPR1 TNFRSF1A TXNIP IFI44L PSMB8 SLC2A5 MT1X CLEC2B TGFB3 ITGA8 ELOVL7 TNRC6B HLA-E

Column: ACER-44-2468-s014.xlsx-Sheet1-Unnamed_21
Genes (16): SERPINA3 ZC3H7B HLA-F HLA-B HAMP APOBEC3G ITGB4 GBP2 MGP EMCN TNFRSF1A EBF1 HCLS1 OGN FPR1 CHI3L2

Column: ACER-44-2468-s014.xlsx-Sheet1-Unnamed_22
Genes (15): C1QB HLA-A SERPINB1 HLA-F CFH PARP9 STOM LHFPL4 F5 C1S SLC14A1 CP CD163 MGP CSTA

Column: ACER-44-2468-s014.xlsx-Sheet1-Unnamed_23
Genes (15): CLEC2B HLA-E SHC1 CXCL11 CNN3 EMCN FGL2 TXNIP NMI NUSAP1 FKBP5 TNS1 HLA-A LAMC3 PLXNA1

Column: ACER-44-2468-s014.xlsx-Sheet1-Unnamed_24
Genes (14): CFI SERPINA3 GNG11 SP100 WWC1 GBP2 B2M TLR2 CEBPB HCLS1 S100A8 COL1A2 PDK4 PIM1

Column: ACER-44-2468-s014.xlsx-Sheet1-Unnamed_25
Genes (14): SERPINA3 STAB1 SQOR TES DLGAP3 GIMAP6 SMAD6 CEBPD MNDA IFI44L CEBPB RAB20 TLR2 SERPINB1

Column: ACER-44-2468-s014.xlsx-Sheet1-Unnamed_26
Genes (14): IFI16 S100A9 ECSCR TNFSF13B SLC2A5 IL6 ICAM2 EMP2 C21orf91 TPM2 TAP1 LY96 OGN IFI44

Column: ACER-44-2468-s014.xlsx-Sheet1-Unnamed_27
Genes (12): LCP2 TFPI2 PDLIM1 IL13RA1 MNDA GADD45B PLSCR1 PTTG1IP MT1X SERPINA3 NEDD9 ASPM

Column: ACER-44-2468-s014.xlsx-Sheet1-Unnamed_28
Genes (11): BCL6 RNF144B SLC16A3 CLDN5 ANGPTL4 F5 HLA-E SERPINB1 MT1A UBE2D3 PDK4

Column: ACER-44-2468-s014.xlsx-Sheet1-Unnamed_29
Genes (9): STAT3 FGL2 IFI44L IFI16 HLA-C ZFP36 VSIG4 ANKRD29 B2M

Column: ACER-44-2468-s014.xlsx-Sheet1-Unnamed_30
Genes (10): RASIP1 CEBPB SLC7A2 FAM20A HLA-B CP AZGP1 MLKL CLIC1 SOCS3

Column: ACER-44-2468-s014.xlsx-Sheet1-Unnamed_31
Genes (8): GADD45B ICAM2 HLA-F SOD2 IL6 LXN ANKRD29 ADAMTS1

Column: ACER-44-2468-s014.xlsx-Sheet1-Unnamed_32
Genes (8): AGTR1 HLA-A BCL6 CLDN5 ANGPTL4 HLA-E MRO NID1

Column: ACER-44-2468-s014.xlsx-Sheet1-Unnamed_33
Genes (7): HLA-E GADD45B PLSCR1 IL6 SLC14A1 HAMP CHI3L2

Column: ACER-44-2468-s014.xlsx-Sheet1-Unnamed_34
Genes (6): LY96 CP ZFP36 TXNIP SBNO2 CEBPD

Column: ACER-44-2468-s014.xlsx-Sheet1-Unnamed_35
Genes (7): PDLIM1 SH3BP2 C1QB TM4SF1 MATN3 VSIG4 ANGPTL4

Column: ACER-44-2468-s014.xlsx-Sheet1-Unnamed_36
Genes (5): COBLL1 BCL6 CAVIN2 ZFP36 SH3TC1

Column: ACER-44-2468-s014.xlsx-Sheet1-Unnamed_37
Genes (5): NMI PTTG1IP DAPP1 SP100 PLA1A

Column: ACER-44-2468-s014.xlsx-Sheet1-Unnamed_38
Genes (5): TNS1 IFI16 SLC12A7 CTSZ CLDN5

Column: ACER-44-2468-s014.xlsx-Sheet1-Unnamed_39
Genes (5): IGFBP2 IFI16 CLIC1 HCLS1 ERG

Column: ACER-44-2468-s014.xlsx-Sheet1-Unnamed_40
Genes (5): PIM1 TAP1 CLDN5 CTSZ TM4SF1

Column: ACER-44-2468-s014.xlsx-Sheet1-Unnamed_41
Genes (5): NFKBIZ CFH CEBPD ACOT11 APOL3

Column: ACER-44-2468-s014.xlsx-Sheet1-Unnamed_42
Genes (5): ITPR3 CEBPB ITGA8 IFI44L NECTIN3

Column: ACER-44-2468-s014.xlsx-Sheet1-Unnamed_43
Genes (5): IFI44 CEBPD TPM2 ADAMTS1 TXNIP

Column: ACER-44-2468-s014.xlsx-Sheet1-Unnamed_44
Genes (5): STOM TPM2 PTTG1IP APOBEC3G IGFBP7

Column: ACER-44-2468-s014.xlsx-Sheet1-Unnamed_45
Genes (5): JAM2 C1orf54 PARP9 SPOUT1 TIMP1

Column: ACER-44-2468-s014.xlsx-Sheet1-Unnamed_46
Genes (5): CLIC1 ANP32B PDLIM1 CP LGALS1

Column: ACER-44-2468-s016.xlsx-Positive-Unnamed_3; ACER-44-2468-s016.xlsx-Negative-Unnamed_3
Caption: of positive and negative lncRNA/PCG hub correlations is provided in the supplementary table (Table **S8**)  Table S8. Positive(A) and negative(B) significant correlations of hubgenes from modules significantly associated with AD  Click here for additional data file
Genes (85): CEBPD CP KIF19 MAP3K6 IFITM1 C1R SQOR NOSTRIN APOL1 SGK1 GBP2 PLA1A RFTN1 NEDD9 PLSCR1 LCP2 IRF1 SRGN CASP4 GID8 MAP3K20 IRF7 TNFRSF10D S100A9 PECAM1 SBNO2 IFITM3 MATN3 LILRB3 SLC2A1 NPFFR2 LY96 ACSL5 FCN1 TRIM22 CAVIN2 IGFBP7 CLDN5 SLCO4A1 ITGA1 TXNIP PDK4 IFITM2 SH2D3C CFH FGR ERG SERPINB1 IL1R2 AIFM3 CLIC1 PLIN2 CD163 TLR2 CFI TAP1 TNFRSF1A DNMT3B S100A8 C1S CFB CTHRC1 MEPE ICAM2 YBX3 SERPINA3 PDLIM1 LY75 HLA-E PTTG1IP CASP5 PLCB4 MPZL2 VWF SIPA1L2 SHISAL2B JAM2 TM4SF1 RAB20 FKBP5 STAT3 SERPING1 IFI16 B2M S100A11

Column: ACER-44-2468-s018.xlsx-PCG-Unnamed_1
Caption: terms that mediate the expression of 24 PCG hubs and 69 lncRNA hubs (Table **S10**)  Table S10. Results from the PCG(A) and lncRNA(B) eQTL with group interaction analysis at FDR p≤0.10  Click here for additional data file
Genes (8): DNMT3B C1S LILRB3 FKBP5 SERPINB1 NEDD9 SLCO4A1 IFI16

Column: ACER-44-2468-s015.xlsx-Suppl_Table_7_GSEA_Significant-Unnamed_7
Caption: and 1 a priori gene set significantly enriched in the M green module (Table **S7**)  Table S7. Gene set enrichment analysis of PCG utilizing GSEA  Click here for additional data file
Genes (22): IFITM1 ITGA1 HLA-E TRIM38 ACSL5 IGFBP7 SLCO4A1 FGR CASP4 IFITM2 PLSCR1 IL13RA1 LY75 CFB B2M MPZL2 IFITM3 GBP2 S100A11 PECAM1 SETDB1 CFI

Column: ACER-44-2468-s015.xlsx-Suppl_Table_7_GSEA_Significant-Unnamed_8
Caption: and 1 a priori gene set significantly enriched in the M green module (Table **S7**)  Table S7. Gene set enrichment analysis of PCG utilizing GSEA  Click here for additional data file
Genes (39): GIMAP4 ITGA1 HEMK1 IGFBP7 TXNIP B2M FGR LCP2 ISG20 IL1R2 APOL1 CEBPD SLCO4A1 IFITM1 TRIM38 CFI SP100 GBP2 SERPINB1 YBX3 IFITM2 TES MPZL2 TNFRSF1A LY75 SRGN PLSCR1 RAB20 CFB IL13RA1 IFITM3 PECAM1 ABCB4 PTTG1IP ACSL5 CLIC1 CD163 TNFRSF10A HLA-E

Column: ACER-44-2468-s015.xlsx-Suppl_Table_7_GSEA_Significant-Unnamed_9
Caption: and 1 a priori gene set significantly enriched in the M green module (Table **S7**)  Table S7. Gene set enrichment analysis of PCG utilizing GSEA  Click here for additional data file
Genes (40): SLC2A1 IL1R2 GRHPR PTTG1IP HLA-E SRGN TRIM22 S100A11 IFITM1 SAMHD1 ACSL5 TRIM38 ITGA1 ARHGDIB ADGRL4 LCP2 ICAM2 SERPINB1 IFITM2 PECAM1 SP100 PSMB8 S100A8 IGFBP7 IL13RA1 GIMAP4 CD163 ISG20 FGR YBX3 TES ABCB4 B2M MPZL2 PLSCR1 IFITM3 COBLL1 CEBPD TNFRSF1A LY75

Column: ACER-44-2468-s015.xlsx-Suppl_Table_7_GSEA_Significant-Unnamed_10
Caption: and 1 a priori gene set significantly enriched in the M green module (Table **S7**)  Table S7. Gene set enrichment analysis of PCG utilizing GSEA  Click here for additional data file
Genes (41): TRIM38 CFH IL13RA1 SAMHD1 ISG20 CFB SERPINB1 APOL3 C1S ITGA1 ADGRL4 SP100 PPIL2 GIMAP4 CD163 TXNIP PSMB8 LCP2 TES PLA1A SRGN CASP5 IFI16 YBX3 FGR MATN3 IGFBP7 HLA-E CEBPD VSIG4 PLSCR1 S100A11 S100A8 PECAM1 FCN1 B2M IL1R2 ARHGDIB MPZL2 CASP1 IFITM3

Column: ACER-44-2468-s015.xlsx-Suppl_Table_7_GSEA_Significant-Unnamed_11
Caption: and 1 a priori gene set significantly enriched in the M green module (Table **S7**)  Table S7. Gene set enrichment analysis of PCG utilizing GSEA  Click here for additional data file
Genes (53): SP100 MAP3K6 S100A8 PLSCR1 TNFRSF10D IFITM3 ARHGDIB TRIM38 LILRB3 CFB HLA-E ADGRL4 ICAM2 RAB20 MATN3 CASP1 TES IFI16 CEBPD ABCB4 SLC2A1 PSMB8 B2M MPZL2 SGK1 CD163 LCP2 SLCO4A1 SERPINA3 TNFRSF1A IGFBP7 CFH YBX3 ISG20 NEDD9 IRF7 ITGA1 PDK4 SAMHD1 TRIM22 CTSS GIMAP4 JAM2 C1S CLIC4 LY96 S100A9 IL1R2 CASP5 TNFRSF10A S100A11 SRGN NSMCE1

Column: ACER-44-2468-s015.xlsx-Suppl_Table_7_GSEA_Significant-Unnamed_12
Caption: and 1 a priori gene set significantly enriched in the M green module (Table **S7**)  Table S7. Gene set enrichment analysis of PCG utilizing GSEA  Click here for additional data file
Genes (55): LILRB3 TRIM22 P3H1 SGK1 PLSCR1 SERPINA3 PDK4 VSIG4 SLCO4A1 IRF7 LCP2 IGFBP7 HCLS1 IL13RA1 SRGN CFB PLA1A TLR1 TLR2 LY96 TNFRSF1A APOL1 IFI16 CD163 C1S ABCB1 PDLIM1 ARHGDIB SLC2A1 B2M S100A9 APOL3 NEDD9 IRF1 PPP1R18 S100A11 TES ICAM2 CASP1 CEBPD RAB20 TNFRSF10D IL1R2 IFITM3 TM4SF1 PLIN2 ISG20 SP100 GNG11 PSMB8 GIMAP6 S100A8 CP SERPINB1 SAMHD1

Column: ACER-44-2468-s015.xlsx-Suppl_Table_7_GSEA_Significant-Unnamed_13
Caption: and 1 a priori gene set significantly enriched in the M green module (Table **S7**)  Table S7. Gene set enrichment analysis of PCG utilizing GSEA  Click here for additional data file
Genes (58): TNFRSF10D PDK4 APOL1 ICAM2 TRIM38 CSTA CEBPD STAT3 ADGRL4 ISG20 SAMHD1 MLKL TLR1 S100A11 IRF1 GNG11 PXDC1 NFKBIA SERPING1 HCLS1 LCP2 IFITM3 TRIM22 GIMAP6 B2M PSMB8 CFH PTTG1IP SERPINA3 SGK1 CP TES PDLIM1 COBLL1 SP100 NEDD9 HLA-B CASP1 SBNO2 MOK SERPINB1 RAB20 PLA1A IL1R2 S100A8 TXNIP CFB IRF7 IFI16 TMEM123 SLC2A1 CD163 LY96 TM4SF1 C1S SRGN CTSS S100A9

Column: ACER-44-2468-s015.xlsx-Suppl_Table_7_GSEA_Significant-Unnamed_14
Caption: and 1 a priori gene set significantly enriched in the M green module (Table **S7**)  Table S7. Gene set enrichment analysis of PCG utilizing GSEA  Click here for additional data file
Genes (60): NMI TMEM123 ABCB1 TRIM22 CLDN5 LILRB3 SERPINB1 PLIN2 CTSS MS4A4A IFITM3 TAP1 NFKBIA C1S ISG20 PSMB8 MVP CASP1 PARP9 JAM2 STAT3 HLA-A SLC2A1 S100A9 MAP3K6 IRF7 IL13RA1 IFI16 TM4SF1 SP100 FCN1 TES ARHGDIB SERPING1 CLIC1 NEDD9 MLKL CFH ADM SAMHD1 CLEC4E VSIG4 S100A8 TLR2 TXNIP CLIC4 SERPINA3 GNG11 GIMAP6 LRRC17 APOL3 MT1X TNFRSF10D ICAM2 CP CEBPD S100A11 CFB PLSCR1 EMCN

Column: ACER-44-2468-s015.xlsx-Suppl_Table_7_GSEA_Significant-Unnamed_15
Caption: and 1 a priori gene set significantly enriched in the M green module (Table **S7**)  Table S7. Gene set enrichment analysis of PCG utilizing GSEA  Click here for additional data file
Genes (60): CLIC1 S100A11 MS4A7 TLR2 CEBPD ISG20 APOBEC3G NEDD9 SLC14A1 CFB TRIM38 C1QB STAT3 NMI IL1R2 ARHGDIB MS4A4A NFKBIA TRIM22 C1S FKBP5 TMEM123 SAMHD1 PSMB8 LY96 TAP1 FCN1 SLC39A8 ITGA1 IRF7 C1R SP100 ANXA3 HLA-B TXNIP FAM20A ICAM2 MNMIP1 IFI16 CASP1 PLA1A PDK4 TM4SF1 IRF1 PLIN2 SERPING1 CLEC2B ADM SLC2A1 SRGN CTSS SERPINA3 MAP3K6 S100A8 HILPDA CLIC4 PLSCR1 MT1X S100A9 CSTA

Column: ACER-44-2468-s015.xlsx-Suppl_Table_7_GSEA_Significant-Unnamed_16
Caption: and 1 a priori gene set significantly enriched in the M green module (Table **S7**)  Table S7. Gene set enrichment analysis of PCG utilizing GSEA  Click here for additional data file
Genes (64): C1R ICAM2 SRGN LYN APOL3 FGL2 VSIG4 TM4SF1 SLC2A1 CD163 FKBP5 KIF19 PLIN2 ANXA3 CSTA HLA-C C1S FAM20A ITGB4 CLIC1 TLR1 GNB1L LILRA3 TXNIP VWF ADM MLKL HCLS1 TAP1 SERPINA3 GNG11 S100A8 PYGL STAT3 CFH SLC39A8 TRIM22 NMI LILRB3 IRF1 GIMAP6 CP ASPM S100A9 TES SGK1 S100A11 C1QB NOD1 PPP1R18 CTSS CLIC4 SLC2A5 CASP1 EMP2 NEDD9 SOD2 FCN1 COBLL1 PDLIM1 NFKBIA IFI16 TNFRSF10D STOM

Column: ACER-44-2468-s015.xlsx-Suppl_Table_7_GSEA_Significant-Unnamed_17
Caption: and 1 a priori gene set significantly enriched in the M green module (Table **S7**)  Table S7. Gene set enrichment analysis of PCG utilizing GSEA  Click here for additional data file
Genes (71): FABP4 SLC2A5 SERPING1 IRF1 SGK1 FGL2 STOM CFB CHRNE ADAMTS1 MS4A6A VWF GNG11 PSMB8 SOD2 NEDD9 ANGPTL4 S100A9 IFI16 ABCB1 FKBP5 ITGB4 ICAM2 PLIN2 NMI NNMT LY96 ADGRL4 C1QB PDK4 PTPRB HLA-C CP PPP1R18 MAP3K6 TAP1 TLR2 IL1R2 TRIM38 CTSS CASP1 FPR1 CNN3 NFKBIA ADM CFH ISG20 CLEC2B CERS2 IRF7 CLDN5 EMCN TLR1 HLA-B MS4A4A SP100 FCN1 RASSF4 VSIG4 CLIC4 HLA-A SLC39A8 SAMHD1 TXNIP TNFSF13B ITPR3 APOBEC3G MVP CISH CLIC1 CSTA

Column: ACER-44-2468-s015.xlsx-Suppl_Table_7_GSEA_Significant-Unnamed_18
Caption: and 1 a priori gene set significantly enriched in the M green module (Table **S7**)  Table S7. Gene set enrichment analysis of PCG utilizing GSEA  Click here for additional data file
Genes (74): C1S HLA-B ITPR3 STAT3 SH3BP2 LYN SERPINA3 CLIC1 JAM2 CASP1 COBLL1 SGK1 TNS1 MVP SP100 HLA-F HLA-C GNG11 NNMT TXNIP TM4SF1 PARP9 STOM FGL2 ITM2A MEGF11 HLA-A SAMHD1 CLEC4E CSTA SRGN APOL3 ITGB4 MNDA TLR1 CAMKMT FABP4 LILRB3 C1QB DAPP1 TMEM123 FPR1 TAGLN MS4A4A TLR2 HYAL2 PDLIM1 ICAM2 CLDN5 EMP2 CLIC4 CNN3 SOD2 ANPEP NFKBIA NOSTRIN TIMP1 CTSS TNFRSF10C FKBP5 HCLS1 MS4A6A ISG20 NMI PXN MT1X MLKL CFH LY96 PLIN2 CEBPD TAP1 SERPING1 TNFAIP6

Column: ACER-44-2468-s015.xlsx-Suppl_Table_7_GSEA_Significant-Unnamed_19
Caption: and 1 a priori gene set significantly enriched in the M green module (Table **S7**)  Table S7. Gene set enrichment analysis of PCG utilizing GSEA  Click here for additional data file
Genes (75): MVP LY96 SLC16A1 CXCL11 SBNO2 SERPING1 FGL2 ITPR3 GNG11 RNF144B AATF CP CD163 ADAMTS1 VWF IFI44 SLC14A1 FAM114A1 LYN TLR1 HAL ICAM2 CASP1 FPR1 CLDN5 TBX3 NEDD9 TPM2 TMEM123 SLC39A8 MGST2 SAPCD2 RASSF4 S100A12 C1S EMP2 HLA-A SH3TC1 CTSS CSTA ADM SOD2 TNFSF13B TAGLN FAM20A ARHGDIB SLC16A3 CLEC4E NFKBIA JUN HLA-C NNMT MT1X PSMB8 PYGL TNFAIP6 C1QB HLA-B GADD45G IFI16 MS4A6A TXNIP SLC2A1 SLC46A3 TM4SF1 SGK1 NUP188 POU2AF1 STOM CLEC2B RGCC TRIM22 TAP1 IL1R2 SERPINA3

Column: ACER-44-2468-s015.xlsx-Suppl_Table_7_GSEA_Significant-Unnamed_20
Caption: and 1 a priori gene set significantly enriched in the M green module (Table **S7**)  Table S7. Gene set enrichment analysis of PCG utilizing GSEA  Click here for additional data file
Genes (78): IFI44L CLEC4E TNFSF13B ANXA3 LGR5 STOM HCLS1 CEBPD CSTA CISH C1QB GIMAP7 TFPI2 SLC14A1 OLAH IRF1 TM4SF1 TEAD4 TAGLN CTSS DSCAM MND1 ITGB4 ARL4C ADAMTS1 HLA-A SGK1 FLVCR2 GPR84 PIM1 FCN1 MS4A4A PLA1A CXCL11 C5orf15 AZGP1 LILRB3 TAP1 PLIN2 NRP1 ELOVL7 SOD2 DAPP1 VWF FGL2 SLC16A1 CEBPB NEDD9 ZBTB16 C1S CP S100A8 C1R ABCB1 MMRN2 HLA-F VSIG4 BCL6 TXNIP MS4A6A EMCN MGST2 NFKBIA CLEC2B NMI APOBEC3A ITM2A NNMT ICAM2 IFI16 NUP188 MT1X ACCS HLA-C S100A6 TIMP1 GADD45B PSMB8

Column: ACER-44-2468-s015.xlsx-Suppl_Table_7_GSEA_Significant-Unnamed_21
Caption: and 1 a priori gene set significantly enriched in the M green module (Table **S7**)  Table S7. Gene set enrichment analysis of PCG utilizing GSEA  Click here for additional data file
Genes (79): SOAT1 EMP2 FPR1 LYN FAM20A MVP MS4A4A ARL4C ADAMTS1 HCLS1 CFH NMI S100A6 STAT3 TEAD4 ADM IRF7 SAMHD1 TSHZ2 CENPU BOC MPO FZD10 SLC12A7 RGCC C1R IRF1 MS4A6A CLIC4 HLA-B VWF LY96 BCL6 CCNI SAA1 SLC16A1 AZGP1 STAB1 TLR2 NEDD9 LXN PLEK2 CTSZ TRIM22 IFI44 C1S NNMT GADD45B TNS1 EIF4H PSMB8 OLAH IL18R1 CDV3 IFI44L FABP4 NMRK1 CTSS HLA-C C21orf91 MS4A4E ICAM5 LILRB3 CISH APOL3 ITM2A SLC2A5 MNDA VSIG4 LGALS1 PLIN2 CASP1 PDK4 ANXA3 IL6 PRSS23 TMEM123 SOCS3 C1QB
